Gene lists read by software from the paper's tables and supplementary files (Rummagene). Names were converted to human gene symbols, whatever the organism studied; row order is not kept.

Genes (16): ALKBH3, ALKBH5, FMR1, FTO, IGF2BP1, IGF2BP2, IGF2BP3, METTL14, METTL3, SND1, VIRMA, WTAP, YTHDF1, YTHDF2, YTHDF3, ZCCHC4
Column: fonc-11-755206.nxml--Regulator
Caption: The specific roles of m6A-related regulators in HCC are summarized in Figure 2 and **Table 2**  Roles of m6A-related regulators in HCCSOCS2SnailYAP1LINC00958RDM1miR-126–ETS1GATA3ID2PKM2GNAO1Cul4aLYPD1GNASFZD5AKT/GSK3β/β-cateninOCT4EGFRIL11 and SERPINE2Zeb1MYCSRFHIF1αCCAR1UCA1

Genes (16): CCAR1, EGFR, ETS1, FZD5, GATA3, GNAO1, GNAS, ID2, LYPD1, MYC, PKM, POU5F1, RDM1, SOCS2, SRF, YAP1
Column: fonc-11-755206.nxml--Target

Paper: PMC8529104
